Paper: PMC8684077
Gene lists read by software from the paper's tables and supplementary files (Rummagene). Names were converted to human gene symbols, whatever the organism studied; row order is not kept.

Column: 13578_2021_Article_726.nxml--Protein
Caption: the link of congenital mutations in key autophagy related genes to neurodevelopmental disorders (Table **1**)  Genetic mutations of autophagy-related genes in neurodevelopmental disordersMAP1LC3A, MAP1LC3B, GABARAP, GABARAPL1, GABARAPL2VPS11ATG5ALFYWIPI2VPS15ATG7
Genes (6): ATG5 ATG7 PIK3R4 VPS11 WDFY3 WIPI2
